Paper: PMC8667072
Source: Rummagene, which extracts columns of genes from supplementary tables. Genes are given as human symbols even where the study used another organism, and not in the table's order.

Column: fcell-09-783500.nxml--Gene_symbol
Caption: otitis media (Supplementary Table S6); we subjected 5 of these genes to detailed analysis (**Table 3**)  Five putative otitis media genesRAC3HCKITKFGRCDC42
Genes (5): CDC42, FGR, RAC3, ITK, HCK

Column: Table2.XLSX-Sheet1-Gene
Caption: Click here for additional data file
Genes (169): OPHN1, IL7R, FUT2, S100A1, IL1B, ITGAL, VPS51, MMP8, ITGA5, IFNG, SCGB1A1, TLR9, IKBKB, ELANE, SLC11A1, MEFV, CTSL, CAPN14, RPGR, EYA4, FBXO11, NCF2, RAG2, MUC1, PRX, PTEN, MMP2, IL10, BPI, NCF1, AKT1, IDUA, JAG1, RAG1, MUC5B, NIPBL, TLR4, PIK3CB, S100B, IL2RG, PAK1, NISCH, TLR2, ITFG1, DHRS2, PYCARD, TP73, KRT5, MUC4, CD44, BTC, FGFR1, CRYGC, COL2A1, TNF, CXCR4, SFTPA2, VEGFA, ITGAM, METTL8, MECOM, CASP9, PIK3CA, MUC5AC, CASP3, SLC2A1, S100A8, RNF168, GALNT14, NSD1, MMP9, AQP1, PIP, RAC1, ADAMTS13, RPL38, ITGB2, POLD4, TGIF1, POLE4, PIK3CG, IL1A, PHEX, CBY1, DNAH5, MPO, CD3E, CTSK, IL6R, DUSP1, NOS2, PORCN, TCIRG1, MIF, CCR2, AQP8, DCLRE1C, BPIFA1, CFAP97, TLR5, PNP, PTPRC, CYBB, CASP1, NT5E, ABO, PIK3CD, LIMK1, CYBA, STS, DEFB4A, PACC1, CCL2, BTK, IL2, IL5, SFTPA1, NCF4, CD46, SALL4, CD247, CD3D, A2ML1, PAX9, E2F4, MUC2, WAS, CAT, RSPH4A, ENPP1, C7, NBN, ARCN1, CTSB, SNX10, SERPINE1, FLVCR1, DEFB4B, LMNA, DNAAF3, SH3PXD2B, PPP2R2D, TRAP, CCDC47, KAT5, NAGLU, CCDC39, TNFSF11, MBL2, TLK2, CXCL8, TBX1, SMC2, CCL3, CYBC1, FGFR3, CLCN7, SLC25A21, S100A12, TIPRL, S100A9, CD14, IL6, ALMS1, ATN1, EDARADD, SCN2B, NF2, MCPH1

Column: Table4.XLSX-Sheet1-Gene_symbol
Caption: Click here for additional data file
Genes (18): ANK3, PAX2, CDH1, PRKACB, KCNQ5, CABP4, ANK2, PRKACG, ESRRB, POU3F2, COL2A1, PAX6, MATK, SIX3, PRKX, RXRG, SOX10, VDR

Column: Table1.XLSX-Sheet1-Gene
Caption: Click here for additional data file
Genes (67): OTOF, SLC26A4, ANKRD7, PAX3, MYO15A, POU4F3, ATG5, MYO7A, MYO6, KCNE2, HINT1, RCC1, ESRRG, COL9A3, CACNA1C, PTGDS, REG1A, BSND, TMC1, KCNQ2, MRPS7, FGF3, SLC8A1, TMPRSS3, KIF5A, MBL2, LHFPL6, GJB2, STT3A, PTPRQ, CDKN2A, CLDN14, SMPX, CSTB, KCNQ4, ADGRV1, CACNA1D, REST, EYA1, EDNRB, CDKN2D, KCNE1, LHFPL5, ILDR1, SLC17A8, CEACAM16, ATP2B2, GJB6, GIPC1, LOXHD1, TECTA, KCNQ1, SLC26A7, MARVELD2, USH1C, CLCNKB, NT5E, F9, KIT, PRKAR1A, GAS1, GATA2, KCNQ3, POU3F4, CDH23, IL23A, USH2A

Column: Table6.XLSX-Sheet1-Gene_symbol
Caption: Click here for additional data file
Genes (87): PDGFB, JAK3, CDC42, NRAS, CDKN1B, EDN1, CSK, CD40, FGF10, LCK, CDH17, RAC3, MAP3K8, F2, FLT3, IRAK4, PIAS1, CHUK, IGF1, INSR, KDR, IRAK2, COL1A1, TLR3, MYD88, ERBB4, BAX, ZAP70, FGR, WNT3A, THBS1, MMP1, LYN, JAK1, BCL2L1, STAT5A, FLT1, TGFB2, TEK, STAT5B, DKK1, MMP7, CCN2, SPP1, STAT6, RB1, HBEGF, MCL1, CD40LG, MAPK11, ICAM1, TRAF6, HSPB1, CASP8, ANGPT1, ERBB2, MMP14, VCAM1, RHOA, MDM2, ATP2A2, MAP2K1, HCK, TYK2, ITK, CSF2, ABL1, MAP4K1, SYK, ERBB3, CDH1, PTGS2, CD4, TGFB3, CXCL12, IL4, TIMP1, MTOR, SOCS3, EGR1, DDX41, TLR7, GNAO1, MET, MMP3, NFKBIA, MAPK8
